Paper: PMC11017455
Gene lists read by software from the paper's tables and supplementary files (Rummagene). Names were converted to human gene symbols, whatever the organism studied; row order is not kept.

Column: CNS-30-e14500.nxml-TABLE_3-Downstream_pathway
Genes (39): RMI1, ZIC5, SLC2A1, MMP2, RAB10, LGMN, YY1, PLK1, NFAT5, RNF2, FUT4, MAP3K2, MED31, NRAS, CPA4, PDGFRA, VEGFA, TRIM14, LUZP1, GPRC5A, IL17RD, IGF2BP3, CCNB1, HOXA9, IGF1R, NRXN3, FOXM1, CCND2, BCL2, PIWIL1, EMP2, NEK2, NOVA2, KIF1B, ERBB4, SLC10A7, HMGB3, RUNX1, RPN2
